Paper: PMC11894160
Gene lists read by software from the paper's tables and supplementary files (Rummagene). Names were converted to human gene symbols, whatever the organism studied; row order is not kept.

Column: 41598_2025_Article_90689.nxml-Table_4-Gene_symbol
Genes (10): CD180, CD79A, IKZF3, IRF4, PIK3CG, POU2AF1, STAP1, TAF4B, TNFRSF17, ZNF215

Column: 41598_2025_Article_90689.nxml-Table_5-Gene_symbol
Genes (10): FOXA1, GATA3, ICA1, MGST2, PROM2, PTPA, SELENBP1, TC2N, TRPS1, TSPAN15
